Gene lists read by software from the paper's tables and supplementary files (Rummagene). Names were converted to human gene symbols, whatever the organism studied; row order is not kept.

Genes (6): ABCB1, CTRC, PRSS1, SPINK1, TGFB1, TNF
Column: HUMU2025-7570437.nxml-Table_3-Gene

Genes (24): ABCB1, ABCB4, CEBPA, CFTR, HIF1A, LTBP1, LTBP4, MMP9, NHERF1, NOS2, RIPK1, SLC22A1, SLC22A2, SLC22A3, SLC26A8, SLC4A7, TGFB1, TGFBR1, TGFBR2, TGFBR3, TNF, TNFRSF1A, TNFRSF1B, TRADD
Column: HUMU2025-7570437.nxml-Table_4-Gene

Paper: PMC12554920
